Gene lists read by software from the paper's tables and supplementary files (Rummagene). Names were converted to human gene symbols, whatever the organism studied; row order is not kept.

Genes (7): GDI1 HUWE1 KDM5C GTPBP6 EIF2S3 VAMP7 ITM2A
Column: Data_Sheet_1.docx-0-Supplementary_Table_S1_X-chromosomal_genes_related_to_intellectual_performance_excepting_XIST_selected_for_expression_analysis; Data_Sheet_1.docx-2-Supplementary_Table_S3_Comparison_between_gene_expression_categorized_by_the_X-inactivation_pattern_and_intelligence_quotient_1
Caption: The expression level of seven X-chromosome genes EIF2S3, GDI1, ITM2A, GTPBP6, HUWE1, KDM5C, VAMP7 (**Supplementary Table 1**)  Click here for additional data file

Paper: PMC8488338
